Paper: PMC9921197
Source: Rummagene, which extracts columns of genes from supplementary tables. Genes are given as human symbols even where the study used another organism, and not in the table's order.

Column: 12933_2023_1763_MOESM1_ESM.docx-1-Abbreviation; 12933_2023_1763_MOESM1_ESM.docx-10-Biomarker
Caption: imaging cohort consisted of 253 patients with moderate or severe AS prospectively enrolled from 20**1**  Additional file 1. Additional methods, additional figures S1–S5, additional table S1–S10
Genes (73): ALCAM, ANPEP, AXL, AZU1, CASP3, CCL15, CCL16, CCL2, CCL24, CD163, CD93, CDH5, CHI3L1, CHIT1, CNTN1, COL1A1, CPA1, CPB1, CSTB, CTSD, CTSZ, CXCL16, DLK1, EGFR, EPHB4, FABP4, FAS, GDF15, GP6, GRN, HSPG2, ICAM2, IGFBP1, IGFBP7, IL17RA, IL1R1, IL1R2, IL6R, ITGB2, KLK6, LTBR, MB, MEPE, MMP2, MMP3, MMP9, MPO, PCSK9, PECAM1, PGLYRP1, PI3, PLAUR, PON3, PRTN3, RARRES2, RETN, SCGB3A2, SELE, SELP, SFTPD, SPON1, SPP1, TFF3, TFPI, TIMP4, TNFRSF10C, TNFRSF11B, TNFRSF14, TNFRSF1A, TNFRSF1B, TNFSF13B, TREML2, TRRAP
